Source: Rummagene, which extracts columns of genes from supplementary tables. Genes are given as human symbols even where the study used another organism, and not in the table's order.

Genes (22): ARSA, BDNF, BTD, CABP4, CACNA1D, CALB1, CALB2, CTNNB1, FMR1, GAD1, GPHN, GRIA3, GRM1, GSK3B, GSR, MAPK1, NTRK2, OPA1, P2RX2, PDYN, PVALB, SCN8A
Column: biomedicines-12-01615.nxml-Table_A1-Gene

Genes (27): ADCY10, BDNF, BLZF1, CACNA1D, CALB1, CALB2, CREB1, DRD1, EGR1, FMR1, FOS, GAD1, GLRA1, GLRB, GRIN1, GRM1, GRM5, GSR, JUN, MAPK1, NTRK2, OPA1, P2RX2, PVALB, SLC12A5, SLC17A6, SYP
Column: biomedicines-12-01615.nxml-Table_A2-Gene

Genes (33): ARSA, BDNF, BTD, CACNA1D, CALB2, CREB1, CTNNB1, EGR1, FGF2, FOS, GAD1, GLRA1, GLRB, GPHN, GRIA2, GRIN1, GRIN2A, GRM1, GRM5, GSK3B, JUN, MAPK1, MAPK3, NGF, NTF3, NTRK1, NTRK3, OPA1, P2RX2, PDYN, SCN8A, SLC17A6, SYP
Column: biomedicines-12-01615.nxml-Table_A3-Gene

Genes (12): CALB1, CALB2, CREB1, EGR1, GAD1, JUN, MAPK1, MAPK3, NTF3, NTRK1, NTRK2, NTRK3
Column: biomedicines-12-01615.nxml-Table_3-HSIP_1

Paper: PMC11274367
